Gene lists read by software from the paper's tables and supplementary files (Rummagene). Names were converted to human gene symbols, whatever the organism studied; row order is not kept.

Genes (1810): A4GALT, AARS1, ABCC6, ABHD12, ABHD14A, ABL1, ABL2, ABLIM3, ABO, ABRAXAS2, ACACB, ACAN, ACAP2, ACBD6, ACBD7, ACE2, ACLY, ACP1, ACP2, ACP5, ACVR1B, ACVRL1, ADA, ADAM11, ADAM12, ADAM19, ADAM23, ADAM29, ADAM8, ADAMTS13, ADAMTS15, ADAMTS3, ADAMTS4, ADAMTS5, ADAMTS6, ADAMTSL1, ADCYAP1, ADGRF1, ADGRF5, ADGRG5, ADH1B, ADM, ADPGK, ADSL, ADSS1, ADSS2, AFP, AGER, AGFG1, AGO1, AGR2, AGRP, AHSA1, AHSG, AIF1, AIFM1, AIMP1, AK1, AKR1A1, AKR1B1, AKR1C1, AKT2, ALCAM, ALDH3A1, ALDH3B1, ALDOC, ALKAL2, ALKBH5, ALOX15B, ALPI, ALPL, AMBN, AMBP, AMELX, AMH, AMIGO1, AMN, AMY1A, ANAPC10, ANAPC7, ANGPT1, ANGPT2, ANGPT4, ANGPTL1, ANGPTL3, ANGPTL4, ANGPTL7, ANGPTL8, ANK2, ANKRD27, ANKRD46, ANOS1, ANP32A, ANP32B, ANPEP, ANTKMT, ANXA1, ANXA10, ANXA2, ANXA9, AOC2, APAF1, APBB1, APBB2, APBB3, APCS, APEX1, APLP2, APMAP, APOA5, APOB, APOBEC3G, APOD, APOE, APOF, APOL1, APOM, APOO, APP, APPL1, ARB2A, AREG, ARF3, ARF6, ARFGAP2, ARFIP1, ARFIP2, ARHGAP1, ARHGAP25, ARHGAP30, ARHGAP36, ARHGAP5, ARHGDIA, ARHGDIB, ARHGEF1, ARHGEF10, ARHGEF25, ARID3A, ARK2C, ARL1, ARL11, ARL3, ARMC5, ARPC3, ARPP19, ARPP21, ARRB1, ARRDC3, ARSA, ARSB, ARSK, ART3, ART4, ARTN, ASAH1, ASAH2, ASAP2, ASCC1, ASGR1, ASGR2, ASH1L, ASH2L, ASIC4, ASIP, ASL, ASMTL, ASPH, ASPN, ASPRV1, ASTL, ATAD1, ATAD2, ATF6, ATG7, ATP1A1, ATP1B2, ATP2A3, ATP4B, ATP5F1B, AURKA, AURKB, AXIN1, AXIN2, AXL, AZGP1, AZU1, B3GALT6, B3GAT3, B3GLCT, B3GNT2, B3GNT6, B3GNT8, B4GALT1, B4GALT2, B4GALT3, B4GALT5, B4GALT6, B4GALT7, BACH1, BACH2, BAD, BAG3, BAG4, BAGE3, BARD1, BATF3, BCAM, BCAN, BCAP29, BCAR3, BCL10, BCL2, BCL2A1, BCL2L1, BCL2L2, BCL6, BDNF, BDP1, BECN1, BET1L, BGLAP, BGN, BID, BIN1, BIRC3, BIRC5, BLMH, BLVRA, BMP10, BMP4, BMP6, BMP7, BMPER, BMPR1A, BMX, BNIP3, BNIP3L, BOC, BPI, BPIFA1, BPIFB1, BRD1, BRDT, BRF1, BRICD5, BRPF1, BRSK2, BSG, BST1, BTK, BTNL9, BUB1, C11orf68, C14orf93, C16orf54, C17orf67, C17orf78, C18orf32, C19orf18, C1GALT1C1, C1QBP, C1QTNF1, C1R, C1RL, C1orf185, C1orf198, C1orf226, C1orf56, C2, C22orf15, C2orf66, C3, C3orf18, C4A, C5orf15, C5orf63, C6orf89, C8A, C8orf33, C9, CA1, CA10, CA2, CA3, CA4, CA5A, CA6, CA9, CACNA2D3, CACYBP, CADM1, CADM3, CADM4, CALB1, CALCA, CALCOCO2, CALN1, CALR, CAMK1, CAMKK1, CAND1, CANT1, CAPN2, CARD19, CARHSP1, CASP3, CASP8, CAT, CAV2, CBFB, CBLN1, CBLN4, CBR1, CBR3, CBS, CBX5, CBX7, CCDC126, CCDC134, CCDC51, CCDC80, CCL1, CCL11, CCL13, CCL14, CCL15, CCL16, CCL17, CCL18, CCL19, CCL2, CCL20, CCL21, CCL22, CCL23, CCL24, CCL25, CCL26, CCL27, CCL28, CCL3, CCL4, CCL5, CCL7, CCL8, CCM2, CCN1, CCNB1, CCNB1IP1, CCNC, CCNH, CCPG1, CD109, CD163, CD177, CD1D, CD2, CD200, CD200R1, CD200R1L, CD207, CD209, CD22, CD226, CD244, CD274, CD300A, CD300C, CD300E, CD300LB, CD300LF, CD33, CD34, CD36, CD38, CD3E, CD4, CD40, CD40LG, CD44, CD47, CD48, CD5, CD55, CD58, CD59, CD5L, CD6, CD63, CD70, CD74, CD79A, CD79B, CD80, CD84, CD93, CDCP1, CDH1, CDH3, CDH5, CDH6, CEACAM1, CEACAM8, CFC1, CFP, CGA, CHEK1, CHI3L1, CHIT1, CIAO2A, CKM, CLEC11A, CLEC1B, CMPK1, CNMD, CNOT9, CNTFR, CNTN1, CNTN2, CNTN4, CNTN5, COL1A1, COMMD7, COQ8B, CPA1, CPA2, CPB1, CPE, CPM, CRIPTO, CRISP3, CRLF1, CRNN, CRP, CRTAM, CSF1, CSF2RA, CSF3, CSF3R, CST5, CSTB, CTLA4, CTRC, CTSA, CTSB, CTSC, CTSD, CTSL, CTSS, CTSV, CTSZ, CX3CL1, CXCL1, CXCL10, CXCL11, CXCL16, CXCL5, CXCL6, CXCL8, CXCL9, CYCS, CYP3A4, DCN, DDR1, DECR1, DEFB128, DEFB134, DEFB135, DEFB136, DEPP1, DERL1, DES, DGCR2, DGCR6, DGKB, DHFR, DHH, DHX38, DHX58, DHX8, DHX9, DIABLO, DIMT1, DIRAS3, DKK1, DKK4, DKKL1, DLD, DLG3, DLK1, DLK2, DLL1, DLL4, DMKN, DMPK, DNAJA4, DNAJB1, DNAJB11, DNAJB12, DNAJB14, DNAJB2, DNAJB9, DNAJC10, DNAJC15, DNAJC17, DNAJC18, DNAJC19, DNAJC27, DNAJC30, DNAJC4, DNASE2B, DNER, DOCK9, DOK2, DPEP1, DPEP2, DPP10, DPP7, DPT, DPY30, DPYSL3, DPYSL5, DRAXIN, DRGX, DSC2, DSC3, DSCAM, DSG1, DSG2, DTX1, DTX3L, DUSP15, DUSP16, DUSP4, DUSP6, DVL2, DYNAP, DYNLL1, DYNLT3, DYRK3, ECE1, ECRG4, EDA, EDA2R, EDAR, EDC4, EDDM3B, EDF1, EDN2, EEA1, EEF1B2, EFCAB14, EFNA2, EFNA3, EFNA4, EFNA5, EFNB1, EFNB2, EFNB3, EGF, EGFR, EHBP1, EHD4, EHF, EHMT2, EID3, EIF1AD, EIF1AX, EIF2B1, EIF3G, EIF3J, EIF4A3, EIF4B, EIF4E2, EIF4EBP1, EIF4EBP2, EIF4G3, EIF5, EIF5A, ELAPOR1, ELAPOR2, ELAVL1, ELF5, ENAH, ENDOU, ENG, ENO2, ENOX2, ENPP5, ENPP7, ENTPD1, ENTPD3, ENTPD5, ENTPD6, ENTREP1, EPB41, EPCAM, EPHA1, EPHA10, EPHA2, EPHA5, EPHB2, EPHB3, EPHB4, EPHB6, EPO, EPOR, EPS15L1, EPYC, ERAP1, ERAP2, ERBB2, ERBB3, ERBB4, ERCC1, ERCC4, EREG, ERH, ERLEC1, ERLIN1, ERMAP, ERO1A, ERO1B, ERP29, ERP44, ESAM, ESD, ESM1, ESR1, ESS2, ETHE1, ETNK1, ETS2, EVA1C, EVI2B, EVL, EVPL, EWSR1, EXOSC1, EXOSC3, EXTL2, EZR, F10, F11, F11R, F2, F2R, F3, F5, F7, F8, FAAH2, FABP1, FABP2, FABP3, FABP4, FABP5, FABP6, FADD, FAF2, FAH, FAM107A, FAM107B, FAM151A, FAM163A, FAM163B, FAM171B, FAM174A, FAM174B, FAM177A1, FAM209B, FAM20A, FAM20B, FAM234B, FAM241B, FAM24B, FAM3B, FAM3D, FANCL, FAP, FARS2, FAS, FASLG, FATE1, FAXDC2, FBLN1, FBP1, FBP2, FBXL4, FBXL5, FCAMR, FCAR, FCER2, FCGR1A, FCGR2A, FCGR2B, FCGR3B, FCMR, FCN1, FCN2, FCRL1, FCRL2, FCRL3, FCRL4, FCRL5, FCRLB, FEN1, FGA, FGF1, FGF10, FGF12, FGF16, FGF18, FGF19, FGF20, FGF21, FGF23, FGF4, FGF5, FGF6, FGF7, FGF8, FGFBP1, FGFR3, FGFR4, FIG4, FKBP14, FKBP2, FKBP6, FKBP7, FLNA, FLRT1, FLRT2, FLRT3, FLT3, FLT3LG, FLT4, FLVCR1, FN1, FNDC4, FNDC5, FOLH1, FOLR1, FOLR3, FOXJ2, FOXL2, FRK, FRZB, FST, FSTL1, FSTL3, FSTL4, FSTL5, FTH1, FURIN, FUT3, FUT8, FXR1, G0S2, GABARAPL1, GABARAPL2, GABBR2, GAL, GALNT10, GAN, GAPDHS, GAS1, GATD3, GBP6, GC, GCA, GCG, GCH1, GCK, GCNT1, GCNT2, GCNT4, GDA, GDF11, GDF15, GDF2, GDF5, GDF9, GDNF, GEM, GET3, GFRA1, GFRA2, GFRA3, GFRAL, GGH, GH1, GHDC, GHR, GHRL, GJA1, GJA8, GJD2, GLCE, GLO1, GLP1R, GLRX2, GLTP, GLTPD2, GMEB2, GMFG, GNAI3, GNGT2, GNLY, GNMT, GNPTG, GNRH2, GNS, GOLM1, GORAB, GOSR1, GOT1, GP1BA, GP5, GPA33, GPC1, GPC3, GPC5, GPCPD1, GPD1L, GPHA2, GPI, GPLD1, GPNMB, GPR101, GPR107, GPR135, GPR26, GPT, GPX7, GRAMD1C, GRAP, GRAP2, GRB14, GRB2, GRB7, GREM1, GREM2, GRK2, GRN, GSTP1, GZMA, GZMB, GZMH, H1-2, HAO1, HAT1, HAVCR1, HBEGF, HDAC8, HEMK2, HGF, HMGB1, HMOX1, HNRNPK, HP, HPX, HSP90AA1, HSPB1, HSPD1, HSPG2, ICAM2, ICAM3, ICOSLG, IDE, IDS, IDUA, IFNG, IFNL2, IGF1R, IGFBP1, IGFBP2, IGFBP3, IGFBP4, IGFBP5, IGFBP6, IGFBP7, IKBKG, IL10, IL10RA, IL10RB, IL11, IL12B, IL12RB1, IL13, IL15RA, IL16, IL17A, IL17C, IL17D, IL17RA, IL18, IL18BP, IL18R1, IL18RAP, IL19, IL1A, IL1B, IL1R1, IL1R2, IL1RAP, IL1RN, IL20RA, IL22RA1, IL23R, IL27, IL2RA, IL33, IL33R, IL36R, IL4, IL4R, IL5, IL6, IL6R, IL6ST, IL7, INHBA, IRAG2, ITGAV, ITGB1BP2, ITGB2, ITGB5, JAM2, JAM3, JAML, JTB, JUN, KAT6A, KCNA10, KCNAB2, KCNE2, KCNE5, KCNF1, KCNG4, KCNIP1, KCNIP3, KCNN1, KCTD5, KDR, KEL, KIAA0040, KIAA0319L, KIAA2013, KIF16B, KIF1C, KIF23, KIN, KIR2DL2, KIR2DL4, KIR2DL5A, KIR2DS2, KIR3DL2, KIR3DL3, KIR3DS1, KIRREL2, KIRREL3, KIT, KITLG, KLHL12, KLHL13, KLK11, KLK12, KLK13, KLK14, KLK15, KLK3, KLK4, KLK5, KLK6, KLK7, KLK8, KLRC1, KLRC3, KLRF1, KLRK1, KMT2C, KNG1, KPNA4, KRAS, KREMEN1, KREMEN2, KRT17, KRT18, KRT20, KRT5, KRT7, KRTDAP, KYAT3, KYNU, L1CAM, LAD1, LAG3, LAIR1, LAMA1, LAMA4, LAMC2, LAMP3, LAMTOR3, LARGE1, LAT, LAYN, LCK, LCMT1, LCN1, LCN10, LCN8, LCORL, LCP1, LCT, LCTL, LDHB, LDHC, LDLR, LDOC1, LEMD1, LEP, LEPR, LGALS1, LGALS2, LGALS3, LGALS4, LGALS7, LGALS8, LGALS9, LGI3, LGMN, LHB, LIF, LIFR, LILRA4, LILRA5, LILRA6, LILRB1, LILRB2, LILRB3, LILRB4, LILRB5, LIN7B, LINGO1, LINGO3, LIPF, LIPK, LIPN, LMAN2, LMAN2L, LMCD1, LMNB1, LMOD1, LOC102724197, LONP1, LOXL2, LPCAT2, LPL, LPO, LRCH4, LRFN1, LRFN2, LRIG3, LRIT2, LRIT3, LRP1, LRP1B, LRP8, LRPAP1, LRPPRC, LRRC15, LRRC19, LRRC3, LRRC37A2, LRRC4B, LRRC4C, LRRC74A, LRRK2, LRRN1, LRRN3, LRRTM1, LRRTM2, LRRTM4, LRTM1, LRTM2, LSAMP, LST1, LTA, LTA4H, LTBP4, LTBR, LTF, LXN, LY6G6C, LY6G6D, LY86, LY9, LYG1, LYN, LYPD3, LYPLAL1, LYSMD3, LYSMD4, LYVE1, LYZ, LYZL2, M6PR, MACROD1, MAD1L1, MADCAM1, MAGEA10, MAGEA3, MAGEB10, MAGI2, MAMDC2, MAN1A1, MAN1B1, MAN2B2, MANBA, MANEA, MANF, MANSC1, MANSC4, MAP2K1, MAP2K3, MAP2K4, MAP3K3, MAP3K7, MAPK1, MAPK13, MAPK14, MAPK3, MAPK8, MAPK9, MAPKAPK2, MAPKAPK3, MAPKAPK5, MARCO, MASP1, MATK, MATN2, MATN3, MATN4, MAZ, MB, MBD4, MBL2, MCEE, MCEMP1, MCF2L, MCFD2, MCL1, MDGA1, MDH1, MDK, MDM2, MED1, MED4, MEF2C, MEGF10, MEPE, MERTK, MESD, MET, METAP2, METTL1, MFAP1, MFAP2, MFAP4, MFAP5, MFGE8, MFN1, MFNG, MGA, MGAT1, MGAT2, MGAT4C, MIA, MICA, MICOS10, MICU3, MIF, MINPP1, MLEC, MLN, MME, MMEL1, MMGT1, MMP1, MMP10, MMP12, MMP13, MMP14, MMP16, MMP17, MMP2, MMP3, MMP7, MMP8, MMP9, MMRN2, MNX1, MOB1A, MPDZ, MPG, MPL, MPO, MPP7, MPST, MPZ, MRAP, MRAP2, MRC1, MRC2, MRE11, MRM3, MRPL14, MRPL32, MRPL33, MRPL34, MRPL52, MSLN, MSMB, MSMP, MSR1, MST1R, MSTN, MTCP1, MTFR1, MTHFS, MTMR1, MTRF1L, MUC16, MUC4, MUL1, MUTYH, MXI1, MXRA7, MXRA8, MYBPC1, MYC, MYCT1, MYO6, MYOM2, MYORG, MYRF, MYZAP, MZF1, MZT1, NAAA, NAALAD2, NAB1, NAB2, NADK, NAGK, NAGPA, NAGS, NAMPT, NAP1L2, NAPB, NAT1, NBL1, NBR1, NCAM1, NCAM2, NCAN, NCF2, NCMAP, NCOA2, NCR1, NCR2, NCR3, NCR3LG1, NDC80, NDNF, NDRG4, NDST1, NDUFB11, NDUFB4, NDUFB8, NDUFS4, NDUFV2, NECTIN2, NECTIN3, NECTIN4, NEFH, NEGR1, NELL1, NELL2, NENF, NEO1, NET1, NEURL1, NEURL4, NFASC, NFE2L1, NFU1, NGF, NGFR, NGRN, NHEJ1, NHLRC3, NID1, NID2, NIPAL4, NISCH, NLGN1, NLGN4X, NLRP1, NLRP10, NLRP4, NMB, NME1, NME2, NMNAT1, NMT1, NOTCH3, NPPB, NRCAM, NRP2, NRTN, NT5E, NTF3, NTRK2, NTRK3, NUCLEOLIN, OBI1, OLR1, OSCAR, OSM, P4HB, PAFAH1B2, PAPPA, PARP1, PCSK9, PDCD1LG2, PDE7A, PDGFA, PDGFB, PECAM1, PEX39, PGF, PGLYRP1, PI3, PLA2G10, PLA2G2A, PLA2G5, PLAAT4, PLAT, PLAU, PLAUR, PLXNB1, PLXNB3, PODXL, POFUT3, POGLUT3, POMC, PON3, POR, PPID, PPY, PRDX5, PRELP, PRL, PROS1, PRSS1, PRSS2, PRSS27, PRSS8, PRTG, PRTN3, PRXL2A, PSG5, PSG6, PSG7, PSG8, PSG9, PSMA1, PSMA2, PSMA4, PSMA6, PSMB5, PSMD1, PSMD11, PSMD5, PSMD7, PSME1, PSME3, PSPN, PTCHD3, PTEN, PTGDS, PTGFRN, PTH, PTH2, PTHLH, PTK2B, PTK6, PTN, PTP4A2, PTPN1, PTPN11, PTPN2, PTPN4, PTPN7, PTPN9, PTPRD, PTPRH, PTPRJ, PTPRR, PTPRS, PTPRU, PTS, PTX3, PURA, PUS1, PVR, PVRIG, PXDNL, PXYLP1, PYDC1, PYY, QDPR, QPCT, QPCTL, QRFP, QSOX1, QSOX2, RAB14, RAB22A, RAB26, RAB27A, RAB35, RAB39B, RAB7B, RABEPK, RAC3, RACGAP1, RAD1, RAD23A, RAD23B, RAD51, RAD51D, RAET1E, RANBP3, RAP1GAP, RAP1GDS1, RAP2A, RAPGEF5, RARRES1, RARRES2, RASA1, RB1, RBBP5, RBBP6, RBFOX2, RBL1, RBM19, RBM23, RBM24, RBM28, RBM3, RBM39, RBP4, RBP7, RCAN1, RCN2, RCVRN, RDH16, RECQL, REG3A, REG4, RELB, RELL1, RELT, REN, REPIN1, RET, RETN, RETREG1, RETSAT, REXO2, RFESD, RFFL, RFK, RFXAP, RGMA, RGMB, RGS10, RGS18, RGS19, RGS3, RGS8, RHOA, RHOD, RHOG, RHPN2, RIC3, RIPK2, RIPPLY1, RLBP1, RMDN1, RMDN3, RMI1, RNASE1, RNASE10, RNASE13, RNASE2, RNASE4, RNASE6, RNASEH1, RND1, RNF114, RNF122, RNF128, RNF13, RNF148, RNF149, RNF150, RNF215, RNF34, RNF43, RNF8, RNGTT, RNPC3, ROBO1, ROBO2, ROBO3, ROCK2, ROR1, ROR2, RORB, RPE, RPIA, RPL30, RPLP2, RPN1, RPRD1A, RPS27A, RPS3, RPS3A, RPS4X, RPS6KA6, RPS7, RPSA, RRBP1, RRM1, RRM2B, RS1, RSPO1, RSPO3, RSPO4, RSRP1, RTBDN, RUFY1, RUNX3, RXFP1, RYK, S100A11, S100A12, S100A13, S100A2, S100A4, S100A5, S100A6, S100A7, S100A9, SAA1, SAMHD1, SAP18, SAP30, SARS2, SAT1, SAT2, SATB1, SATB2, SAXO6, SCAMP3, SCAMP5, SCARA3, SCARA5, SCARB2, SCARF2, SCG2, SCG3, SCGB1C1, SCGB1D2, SCGB2A1, SCGB3A2, SCGN, SCIN, SCN2B, SCO1, SCP2D1, SCUBE1, SDC1, SDF2L1, SDHAF2, SEC13, SEC22A, SEC61B, SEC61G, SECTM1, SEL1L2, SELE, SELL, SELP, SELPLG, SEMA3A, SEMA3B, SEMA3C, SEMA3E, SEMA3G, SEMA4C, SEMA4D, SEMA5A, SEMA6A, SEMA6C, SEMA7A, SEMG1, SEMG2, SENP7, SEPHS1, SEPTIN10, SERAC1, SERF1A, SERPINA10, SERPINA12, SERPINA4, SERPINA6, SERPINA9, SERPINC1, SERPINE1, SERPINE2, SERPINF1, SERPINF2, SERPING1, SETD2, SETMAR, SEZ6L, SFN, SFRP1, SFTPC, SFTPD, SGF29, SH2D1A, SHC2, SHC4, SHH, SHISA3, SHISAL2B, SIAE, SIGLEC1, SIGLEC9, SIRPA, SIRT2, SLAMF1, SLAMF7, SLPI, SMOC2, SMPD1, SNORC, SNRPF, SNU13, SOD2, SORT1, SPAG11A, SPAG11B, SPARC, SPARCL1, SPAST, SPATA20, SPATA9, SPG21, SPHK2, SPINK13, SPINK2, SPINK5, SPINK6, SPINK8, SPINK9, SPINT1, SPINT2, SPINT3, SPOCK1, SPOCK2, SPOCK3, SPON1, SPON2, SPOP, SPP1, SPR, SPRED1, SPRING1, SPRY1, SPSB1, SPTAN1, SPTLC2, SRC, SRSF6, SRXN1, SSB, SSMEM1, SSR1, SSRP1, SST, SSU72, ST3GAL2, ST3GAL6, ST6GAL1, ST6GALNAC1, ST6GALNAC2, ST6GALNAC3, ST6GALNAC5, ST6GALNAC6, ST8SIA2, ST8SIA3, ST8SIA4, ST8SIA6, STAB1, STAB2, STAMBP, STAMBPL1, STAP1, STAR, STAT1, STAT3, STAT6, STK17B, STK4, SULT1A1, TAFA2, TAFA3, TAFA4, TAFA5, TBP, TCL1A, TEK, TEPSIN, TF, TFF3, TFPI, TFPI2, TFRC, TGFA, TGFB1, TGFBI, TGFBR3, TGM2, THBD, THBS2, THPO, THY1, TIE1, TIMP2, TIMP4, TKT, TMPRSS5, TNF, TNFRSF10A, TNFRSF10B, TNFRSF10C, TNFRSF11A, TNFRSF11B, TNFRSF12A, TNFRSF13B, TNFRSF14, TNFRSF19, TNFRSF1A, TNFRSF1B, TNFRSF21, TNFRSF4, TNFRSF6B, TNFRSF8, TNFRSF9, TNFSF10, TNFSF11, TNFSF12, TNFSF13, TNFSF13B, TNFSF14, TNFSF15, TNFSF18, TNFSF4, TNFSF9, TNR, TOP1, TREML2, TSLP, TXLNA, ULBP2, UNC5C, VCAM1, VEGFA, VEGFC, VEGFD, VIM, VSIG2, VSIR, VWC2, VWF, WFDC2, WFIKKN1, WFIKKN2, WIF1, XCL1, XPNPEP2, XRCC6, YES1
Column: pgen.1010042.s018.xlsx-All_Covid_Outcome_Severe-Exposure
Caption: **S1 Data**  The sheets in this spreadsheet displays all of our results, including a summary table of our main findings, all sensitivity analyses (different MR methods, sensitivity analyses relating to cis-SNP effects of all blood markers, sensitivity analyses relating to the association between significant blood markers and BMI, sensitivity analyses relating to the genetic instruments used in our analyses), the lists of the associations between both COVID phenotypes and all blood markers, in both directions, as well the full details of all SNP instruments used for the association with significant blood markers.(XLSX)  Click here for additional data file

Genes (450): ACAN, ACE2, ACP5, ACVR1B, ACVRL1, ADAMTS1, ADAMTS13, ADAMTS15, ADAMTS4, ADAMTS5, ADCYAP1, ADGRG5, ADSL, AGRP, AIF1, AIMP1, ALCAM, ALPL, ANGPT1, ANGPT2, ANGPT4, ANGPTL3, ANXA1, APCS, APOB, APOE, APP, AREG, ARG1, ARSB, ARTN, ASAH2, AURKA, AZU1, BCAM, BCAR3, BCL2L1, BDNF, BGN, BMP7, BMPR1A, C1R, C2, C3, C5, C7, C9, CA10, CA4, CAST, CCDC80, CCL1, CCL11, CCL14, CCL18, CCL2, CCL20, CCL21, CCL23, CCL25, CCL27, CCL28, CCL3, CCL3L1, CCL4L1, CCL5, CCL8, CCN2, CCN4, CD109, CD163, CD209, CD22, CD274, CD300C, CD33, CD36, CD4, CD48, CD55, CD5L, CD70, CD80, CDH1, CDH3, CDH5, CDON, CFC1, CFD, CFI, CFP, CHEK1, CKAP2, CKM, CLEC11A, CLEC4M, CMPK1, CNDP2, CNTFR, CNTN1, CNTN2, CNTN4, CNTN5, COL18A1, COMMD7, COTL1, CPE, CRIPTO, CRISP3, CRLF2, CRP, CSF1R, CSF3R, CST3, CST6, CST7, CTF1, CTLA4, CTSA, CTSB, CTSC, CTSD, CTSG, CTSS, CX3CL1, CXCL1, CXCL11, CXCL16, CXCL5, CYCS, CYP3A4, DCN, DDX19B, DHH, DIABLO, DLL1, DLL4, DSG1, EDA, EDA2R, EDAR, EFNA4, EFNA5, EFNB3, EGFR, EHMT2, EIF5, ELANE, ENTPD1, ENTPD5, EPB41, EPHB2, EPOR, ERBB2, ERBB3, ERBB4, ESAM, ESR1, F10, F11, F2, F3, F5, F7, F9, FAM107A, FASLG, FCAR, FCER2, FCGR1A, FCGR3B, FCN2, FGF10, FGF12, FGF18, FGF19, FGF2, FGF20, FGF5, FGF7, FGF8, FGF9, FGFR1, FLT3LG, FLT4, FOLH1, FRZB, GAS1, GCG, GDF11, GDF5, GDF9, GDI2, GFAP, GFRA1, GFRA2, GFRA3, GHR, GNLY, GP1BA, GP6, GPC2, GREM1, GSTP1, H1-2, HAPLN1, HAT1, HAVCR2, HDAC8, HGF, HMGB1, HMOX2, HNRNPAB, HNRNPK, HP, HPX, HRG, HSPD1, ICAM2, ICAM3, ICAM5, IDE, IDS, IDUA, IFNG, IFNL2, IGF1, IGFBP1, IGFBP2, IGFBP3, IGFBP4, IGFBP5, IGFBP6, IL10, IL10RB, IL11, IL12RB1, IL13, IL13RA1, IL16, IL17F, IL17RA, IL17RB, IL18BP, IL18RAP, IL19, IL1B, IL1R1, IL1RAP, IL2, IL22, IL23R, IL2RA, IL2RG, IL36R, IL37, IL4, IL4R, IL6ST, INHBA, JAM2, JAM3, KAT6A, KIF23, KIR2DL4, KIR3DS1, KIT, KLK11, KLK12, KLK13, KLK4, KLK5, KLK8, KLRK1, KNG1, KPNA2, KRAS, KREMEN2, LAYN, LEP, LGALS2, LGALS3, LGALS4, LSAMP, LTA4H, LTBR, LTF, LYVE1, MAP2K1, MAPK1, MAPK3, MAPT, MATN3, MB, MBL2, MDK, MEPE, MET, METAP1, METAP2, MIA, MICA, MIF, MMP12, MMP16, MMP17, MMP3, MMP7, MMP8, MMP9, MPO, MRC1, MRC2, MST1R, NAAA, NANOG, NAPA, NBL1, NCAM1, NCR1, NCR2, NCR3, NID1, NMT1, NR3C1, NRP1, NTRK3, OSM, P4HB, PAFAH1B2, PCNA, PDCD1LG2, PDE11A, PDE7A, PDGFA, PDPK1, PEBP1, PECAM1, PF4, PGF, PIGR, PLA2G10, PLA2G2A, PLA2G2E, PLA2G5, PLAT, PLAUR, PLCG1, POMC, POR, PPBP, PPID, PPIE, PRDX5, PRKCA, PRKCD, PRKCG, PRKCZ, PRL, PROC, PROK1, PROS1, PRSS1, PRSS2, PSMA2, PSPN, PTHLH, PTK2, PTN, PTPN1, RAC1, RAD51, RAN, RARRES2, RB1, RBM39, RELT, RET, RETN, ROR1, RPS27A, RPS3, SELL, SEMA3A, SEMA3E, SERPINA7, SERPINE1, SERPINE2, SERPINF2, SFRP1, SHH, SIGLEC1, SIGLEC6, SIGLEC7, SIGLEC9, SIRT2, SLPI, SNRPF, SOD2, SPARC, SPINT1, SPINT2, SRC, SSRP1, STIP1, STK17B, TACSTD2, TBP, TGFB1, TGFBI, TGFBR3, TIE1, TIMP1, TIMP2, TIMP3, TKT, TMPRSS15, TNFAIP6, TNFRSF11B, TNFRSF13B, TNFRSF17, TNFRSF1A, TNFRSF1B, TNFRSF8, TNFRSF9, TNFSF11, TNFSF12, TNFSF13B, TNFSF15, TNFSF18, TNFSF4, TNFSF9, TOP1, TSLP, TYK2, TYRO3, UBE2I, UCHL1, ULBP1, ULBP2, ULBP3, VCAM1, VEGFA, VEGFC, VWF, WFIKKN1, WFIKKN2, WIF1, XRCC6, YES1
Column: pgen.1010042.s018.xlsx-All_Covid_Outcome_Severe-Outcome

Paper: PMC8893330 (part 1 of 2)
